Paper: PMC4753418
Source: Rummagene, which extracts columns of genes from supplementary tables. Genes are given as human symbols even where the study used another organism, and not in the table's order.

Column: srep21256.nxml--Gene_Symbol
Caption: in Fig. 1, with coordinates and accession numbers of the predicted genes listed in **Table 1**  List of Annotated Genes in Bat MHC-I RegionOR2H3GABBR1MOG—ZNRD1PPP1R11RNF39TRIM40TRIM10TRIM15TRIM26TRIM39RPP21RPL17GNL1PRR3ABCF1PPP1R10MRPS18BATAT1DHX16PPP1R18NRMMDC1TUBB2AFLOT1IER3DDR1GTF2H4VARS2DPCR1MUC21C6orf15CDSNPSORS1C2CCHCR1TCF19
Genes (36): ABCF1, ATAT1, C6orf15, CCHCR1, CDSN, DDR1, DHX16, FLOT1, GABBR1, GNL1, GTF2H4, IER3, MDC1, MOG, MRPS18B, MUC21, MUCL3, NRM, OR2H2, POLR1H, PPP1R10, PPP1R11, PPP1R18, PRR3, PSORS1C2, RNF39, RPL17, RPP21, TCF19, TRIM10, TRIM15, TRIM26, TRIM39, TRIM40, TUBB2A, VARS2
